Paper: PMC4726337 (part 6 of 6)
Source: Rummagene, which extracts columns of genes from supplementary tables. Genes are given as human symbols even where the study used another organism, and not in the table's order.

Column: srep19705-s2.xls-up_M_IL-4__vs_M_IFN-γ_LPS-Unnamed_16
Caption: Supplementary Table S2
Genes (1029): GOLGA7B, NFIB, UHRF2, HDAC2, SCAMP5, ZNF512B, TMEM200C, C15orf61, PEG3, CEP170, LDHB, ZNF710, SLC3A2, HNRNPM, DR1, PRRX2, IRX6, PDCD6, IFNAR2, WDR4, ZNF608, LCN6, GCOM1, CHN1, SPTBN5, LPIN1, NRXN3, ACR, DPP3, ID2, AGPS, SPARC, CACFD1, NLRP14, PAQR5, ANKRD42, PKD1, DLG3, HDAC7, GTF2A2, MFNG, GDF11, BACH2, SAMD12, FAM107B, ADCY10, PCDHA5, TTC28, GOSR2, IQUB, PPP4R1, C11orf87, BHLHE40, BRI3BP, ADO, RCCD1, PPM1A, NUP62, CLMN, ARHGEF7, SEPTIN3, WIPF1, SLC44A3, CYRIB, PCDHA4, STUB1, SP2, MMP2, LY86, RORA, NCMAP, ALDOC, TP73, LAPTM4A, PTPRN2, MRPS2, ELAPOR1, MUC12, HOXA6, TRIM5, BDKRB2, LSG1, MYO9A, HLCS, ASAP1, WARS2, PTGDR2, CLEC19A, AOAH, ACOT11, PSMB7, NAPRT, NUP107, FZD10, ZNF341, DCXR, TNK2, KRT75, ZNF668, PSMB8, IL12RB2, DGAT1, EIF4G2, HDGFL3, ZNF337, CADM1, ZFHX3, CRTAC1, RPL23A, SLC38A6, VIM, TCAF2, DSG1, CR1, USP17L4, KIF9, NUP214, MTHFR, GALNTL6, ZEB1, TRNAU1AP, MYLK, MIB1, DENND2B, NOP14, MRPS9, BRPF3, HSPA1A, SCRN1, CGNL1, CD209, EMSY, PCDHA7, ADAM9, ZZEF1, S100A4, TMEM132D, MTUS1, DDX6, DYM, PRUNE2, PTPRE, CRADD, RCC1L, BCL11A, KIRREL1, GLIS3, FARP1, HYOU1, PCDHA6, SLC47A1, KRT23, USH2A, CYP46A1, OR4M2, INO80D, JMJD4, XPC, ZNF263, CEP290, ZNF385D, FMO2, RIC1, GALNT12, PARM1, FXYD6-FXYD2, CLDN14, SOX2, KLHL6, SNX31, PLXNB3, MCMDC2, CABP7, RUVBL1, ANO3, EML4, ACTN1, MIA2, TNRC6C, PCDHA1, RGL4, ARHGEF5, GATD1, OR13G1, CTNNA1, MRC1, TTYH2, PRPF40B, MYRFL, MCTP1, TRDN, MAGEA4, SERBP1, MFSD12, CLSTN2, CBR3, PDE4B, CLCN6, UBE2I, TMEM147, NPSR1, RIMS2, ASB13, TM4SF19, COX11, RBPMS, TPT1, CORO1A, NPAS2, IKBKB, ST3GAL3, POLR1H, MAFG, FKBP14, HDAC4, ZNF596, POU4F3, KRT86, AGAP1, NSUN5, UBN2, LRP4, MYCBP, ADAM15, PALB2, KLRD1, GNAO1, ANO1, MUC19, AGK, LRRK1, MRPS30, ZNF32, THRB, NEK6, SEC14L1, OSTN, PEA15, PROSER2, GABRB3, KIRREL3, TRPV1, WAPL, CREM, DLGAP1, LGALS3, OSER1, LIMS3, RB1, PRSS21, C1QBP, AFMID, PLD5, LIF, ZNF18, WDR24, ZNF775, CUX1, SEPTIN4, ENTPD3, SLC45A4, TOX, IZUMO3, HOXD8, CTTNBP2NL, DPP10, PMEPA1, TIRAP, FABP5, HOXB6, FAM170B, RPL18, CHRNA4, BRINP3, MYCN, GASK1B, MST1R, CCNB1IP1, SPINK9, RUNX2, PTK7, DPY19L4, ITGA9, PSPC1, CARHSP1, DHH, STARD7, GRK3, TRPM1, SLX1B, KIF23, KIF2C, ITGA3, SLC22A4, CCDC70, PARP11, ASIC2, SYNJ2, PCDHA8, EDNRB, CD247, TRAF7, HECW2, EFCAB13, OR6F1, UVRAG, ING5, ST3GAL6, S100A3, DNAH9, TIFAB, ANKRD34C, PRKD1, CACNA1S, TBXAS1, DAOA, VAV3, SIRPG, EPN2, TEPSIN, RNF125, MAML3, PKHD1, HNRNPLL, PEF1, TOMM6, FXYD2, COL6A2, ZFTRAF1, MARCO, SARNP, RARA, PRSS22, SEMA6A, ZNF619, MCHR2, GMEB2, CCNF, TIAM1, BLTP2, SLC29A3, LYLDT1, CTXN2, ATP13A5, PPP2R2D, ZBED3, CYFIP2, RNF32, PRKAG2, PTPRG, SLC28A2, SMTN, TRPM7, TTC7A, CCM2L, SGMS1, IGLL5, IPO9, NPEPL1, GALNT14, HOXD9, GNG2, MPC1, PPP1R14B, FAM151B, BCAR3, ZBTB47, ATP5MG, LYZ, SGCA, ERICH3, CALHM2, MOB2, WWOX, MLEC, PDXDC1, PRDM6, ATF5, TMPRSS11F, L3MBTL4, PIGX, PBX2, MARK1, KBTBD11, CSF1R, SPINK7, PIGT, TBCA, HOXA2, ADAMTS17, EVX1, RPL31, BANP, CA2, ALX3, UXS1, BLM, PRKAG1, P3H1, EDRF1, SRRM3, HSF1, ARRDC3, TFIP11, COX7A2, FAM151A, ZFPM2, THOC7, POLD1, NOMO3, PRKCZ, ARHGEF26, TBC1D26, ZFTA, TPCN2, TMEM184A, PEBP4, PKIA, LMNTD1, PTPN21, TMEM39B, G2E3, LSAMP, MYCL, AQP2, ZSCAN16, SNCAIP, LRRC52, CMTM8, MICOS10-NBL1, BCL7A, FAM110A, OSBPL10, CCDC107, SLC5A2, RAP1A, DAGLA, NOL4L, TOM1L1, TTC22, TAB1, INO80, FZD4, MSLN, CASTOR2, C2CD5, SCOC, AKNAD1, DNM3, EIF2B2, AGBL1, OR2F1, EIF3J, TMEM260, ANKHD1-EIF4EBP3, FRMD6, LMX1B, FMNL1, ANKRD6, OXR1, FAM78B, CNPY2, TMEM218, ATOSA, GBP5, PTGER3, OSBPL1A, AFTPH, PDZD2, KYNU, RNF185, TMEM202, P4HA2, PSME4, ALDH1A3, LITAF, ADGRG1, MAGI2, PCDHA10, NAV1, CBLL1, FBXO46, MAT2A, ZMYND8, MCPH1, MAN1B1, CDIPT, AFF2, LOXL1, DESI2, ELN, NBEA, SLC9A3, DCC, INTS9, TMEM278, TJP1, LETM2, PDPK1, CSRP1, ARHGAP28, CTNS, DCUN1D2, PDCD4, ZNF213, RHNO1, MADD, TEX14, SLC12A2, PTPN22, SND1, RBMS3, CS, FXYD6, CCNQ, ARHGAP22, ASIC4, ROR1, PPFIBP2, PCSK6, ATPAF2, GABRP, UBE4A, KRT39, RCAN2, STARD13, PINX1, GCSH, ZBTB20, IL18RAP, PPFIBP1, PBX4, SLC66A2, FBXL7, NALCN, ZNF536, PELP1, THY1, CPEB2, RTN3, SPMIP7, TEKTIP1, RXRG, IP6K2, DCDC1, KCNH7, HNF1A, SPHK2, ITGAD, BBS4, VEPH1, FGF13, TLN2, ORMDL3, WWTR1, KCNQ5, CALHM1, NR6A1, DNAJC27, RASSF8, FKBP4, S100A6, ELFN1, FSTL4, CERS3, WEE2, KCNMB2, DIS3L, RIC3, VEGFC, CYLD, CFAP95, HIVEP2, NME7, GORAB, MAPKBP1, PCDH9, NOTCH1, PDILT, DBH, RNF186, TRAF4, SYT9, THBD, SOX12, PLCH2, TMEM191C, PDGFRB, LINGO1, TSKU, TAC3, CHMP6, GGA3, SESN3, RIPOR1, SPAG5, AEBP2, H3-7, GATA2, RALY, PCGF3, SRGAP3, RUNX1T1, ZIM2, EI24, ISX, CLN8, FAM53B, DNAJC4, SLC4A9, UXT, RCC1, SH3RF3, PLS1, INAFM1, FSD2, POLE4, ORAI2, EOLA2, TUB, LOXL4, R3HDM2, LRIG2, H2AZ1, TPM1, CLRN1, RAB11FIP2, TSPAN33, NEIL1, CLEC2B, ATG10, ADAMTS16, RBM26, ATXN7L3B, ACSM5, TBC1D22A, MYH7, HOXD1, CLCN7, VGLL4, GTF2I, BCDIN3D, UROD, PAX8, MYO3B, ARHGAP44, POLR3E, TRIM7, TPP1, RBM8A, DIO3, IFT88, CXCR5, CBFA2T3, RECQL4, NKTR, MYO5A, ZNF232, G0S2, HOXA3, ACTR1B, SNAP47, AKT2, SAMD13, PODN, PCDHA3, FIP1L1, USP17L1, D2HGDH, PARP2, PRKCH, BRD3, ATXN1, GARIN4, ITPR2, TESC, ARHGAP23, PDE6B, AHI1, SRP54, CHAC1, BACE1, SMYD3, KLK2, SLC22A2, LRMDA, HCCS, RCAN3, LRRC75A, MTRF1, KCNC2, SLIT3, APH1A, ZBTB37, IQSEC3, NUDT22, NEGR1, TOB1, CEBPA, MMP19, THAP7, SEMA5A, CDH13, SNAP25, FBXL16, RBP2, GRM7, GOLGA8A, KALRN, SLC17A6, PPT2, DOCK2, ADCYAP1, AVL9, BEGAIN, PNISR, PCBP2, IGBP1, SNAPC2, DYNLRB2, RNF212, CHN2, ADAMTS9, SNRPD1, KCND3, TMPO, GHRL, MAGEA8, HOXA4, ANKEF1, DLG5, SMAD1, MAP3K4, DIAPH1, EDEM2, CPB2, DDN, SEL1L3, C1orf167, SLX4, CLPB, TK2, CTAGE6, WDR81, CACNB1, TSPAN3, GML, TAP1, BACH1, CYP11A1, XRRA1, SLC25A28, CFAP61, ALDH1L2, ENO1, COL16A1, PALLD, ESAM, SPINK13, ZNF248, ANKRD28, LMF1, TMEM178B, MICOS10, ISM1, ZIC4, SLC7A8, IFI6, CPA6, INTU, LRP8, TFPI, TNFRSF10A, DAB1, ASMTL, STAB2, NINJ2, ADRM1, CCDC180, EFCAB14, SLC39A13, MUC20, ARAP1, TBC1D10C, GJA9, TSNAX, FOXP4, PCBP1, SYNM, BOLA3, CDH4, OR2A1, MAPKAPK5, FRMD4A, SLC25A29, CHID1, GABARAPL1, SCGB1A1, SOCS2, KATNIP, FHL1, SKIDA1, MMP25, NEK11, HOXA10, SASH1, DDIT4L, COLEC12, HOXA5, CNN3, ZFYVE28, TFAP2A, CLCA4, TENM4, DIPK1B, FGF1, TMC3, NOX5, CHD1L, LMNTD2, NPPA, RASAL2, MICAL2, HIBADH, PCDHA2, RBBP8, ABCA1, MMAB, RAD51B, GFOD2, IPO7, FAM3D, LARGE1, ITFG1, MYRF, PCMTD1, CACNA1A, TSHZ2, MMP1, POLG, ECE1, AKR1C2, FZD6, CD81, ATP2A1, CACYBP, LDLRAD4, MVD, TCF20, WRN, DST, EMX2, REP15, SLC1A7, ZNRF3, SRRM4, CYP3A5, RAB4A, LNX1, SATB2, THADA, SACK1A, ADIPOQ, SETD4, TAPT1, SLC24A4, HAND2, RBMXL2, MID1IP1, RPS2, POU2F2, NRSN2, SCIMP, NHSL1, ZNF593, SPDYE6, STX2, LANCL3, GLIS2, PPP2R5C, CDC20, CDYL, MYBPC1, TEAD1, TTC21B, CACNA2D4, GNG5, ADK, CD36, TMEM254, BDNF, KPNA5, CFLAR, C16orf46, BNIP2, PCDHA9, WDR91, KANSL1, MYOT, SPINT1, COIL, NTN5, IL4I1, TMEM26, PEDS1-UBE2V1, NCF4, SULT1A4, RHEX, DOCK7, FCRL3, MAPRE3, GAPDHS, ITGA6, FAM222A, CACNA1G, TAB2, NTM, BCL11B, ZRANB1, OR2A42, FREM3, SLC22A5, BNC2, KCNMA1, DMD, UBE2D3, MRGPRF, LMX1A, TMEM87A, ZNF592, STAM, BEND7, RASA3, CCL3, SNX10, MACROD2, EXOSC10, GPC6, NANOS1, MYOM3, DEMA1, HOOK2, CA9, SLC9A9, FMR1, CFAP418, PTOV1, TTBK2, NSG2, CHRNA1, MARCHF10, LMCD1, RAI1, ESR1, DENND11, GLE1, MAP9, ITFG2, SRRM2, GMPPA, CRLF3, PHF12, LPIN2, PRKG1, TMEM161B, EXD2, NF1, CABLES1, GTF2F1, MSTO1, RPAIN, DPP6, CDH2, RSKR, TRIM25, CDC42EP3, SPEG, EEF2K, CHD7, ANKRD17, ANKHD1, MRPS22, CACNA1C, PHLDA1, CCDC86, CA11, MYG1, JMJD8, EP300, PHLDA3, GRID1, SEC61G, LDLRAD3, MRPL23, ZNFX1, TMEM44, NKX2-4, PFDN5, NCKAP5, SLX1A, THEM6, ABR, PRDM8, PCDH15, PRKG2, SHISA6, ADCY6, SLC30A5, TMEM109, PSMG3, TMEM132A, ACOXL, UBE2V1, NICN1, BTN2A1, MAZ, CIDEA, DNPEP, KBTBD7, ABCD1, NUDT4, KREMEN1, UBE3D, SULT1A3, CCDC18, PMP22, RSAD1, PGAP2, LIX1L

Column: srep19705-s2.xls-down_M_IL-4__vs_M_IFN-γ_LPS-Unnamed_16
Caption: Supplementary Table S2
Genes (1311): GINS4, TOMM22, PCMTD1, PDE5A, EDIL3, EAF1, AFDN, ZMIZ2, DNAJC6, PLEK, SGMS1, SORCS3, GP1BA, FCGR1A, RMP64, HMCN1, ABCE1, GRAP2, LARP7, CCAR2, CENATAC, INTS6L, UGT1A8, TGFB3, RIPOR3, KLF7, ALG10, AKR1C1, AKAP6, HMBOX1, SERTAD2, ZNF211, PHACTR3, EMP2, TENT5C, CHL1, PRR29, SYT16, FANCL, PPA1, GCC2, PDHB, GNPDA2, C2orf69, NAGPA, VAPB, TRAPPC12, MAZ, AMFR, SOX2, ZW10, RERE, HPS3, CYLD, PDE7B, DIAPH3, UBE2F, ZFHX4, C21orf91, VEZT, GORAB, SNTG1, TMEM220, GDAP1, LHFPL3, MARCHF6, NSD3, DCTN5, RAB1B, PPIAL4A, SCHIP1, DIAPH2, MYCBP2, ACR, PANX2, RPS7, ASTN2, GFOD2, CSNK2A2, PSMA3, ANK2, IDO1, VRK2, ITPRIP, FOXN3, PTPN3, LYZL2, KBTBD11, LMAN2L, EIF2B5, DNAJC25-GNG10, ANKRD33B, MYH11, SLC9A9, TMEM26, TNFAIP3, LRRK1, OAZ3, SRGAP1, PLEKHA6, SLC6A17, CBX7, OPA1, CBLL1, GOLGA7B, WEE2, YY1, CLEC12B, MAD1L1, GGACT, DARS1, SMG6, OR2A42, RBM38, SPATA17, DNAAF4, NREP, ACSL6, CLK1, TRAPPC3L, GLG1, PFKM, ADH6, RCN1, ZNF688, TMEM233, RAB2B, APCDD1L, ADAMTS9, PLEKHG3, RAB40B, TTC28, HS3ST3B1, MDK, LRRC8C, MTURN, DDX39B, RPUSD4, ACSBG2, MYL12A, ZNF230, SMN2, BARX1, C1RL, PHACTR2, OR51Q1, BCL7C, ACTL6B, APOL2, MBNL3, RFFL, MVD, BRINP3, KCNMA1, TBC1D3C, IL13, COL18A1, SCFD1, LEO1, CHRM2, RMDN2, CAV1, NETO1, RAB6A, SIDT2, GCSAML, THBS1, NAV1, NBPF14, THOC3, BCAR3, ANKRD18A, ABL2, PANK2, PPM1H, SNED1, DHDDS, NKAIN4, PITPNB, TMEM222, SLC26A9, ZFY, SCAND3, TMEM11, NKX2-1, SCLY, SLC25A5, ITGA1, TNFSF10, HAUS1, LMF1, FABP6, TRAPPC9, NOP14, TUBB3, LUC7L2, ADA2, ITGA4, RO60, ECI2, MAD2L1, ZHX2, PTN, GREB1L, CLASP1, CUL4A, BET1L, MYOM3, TAPT1, FBXL19, PTRH1, ISL1, AHI1, POLR2M, LGR5, TRNAU1AP, DENND3, SIK3, SRSF10, CYP19A1, ANXA5, SESN3, CORO6, ZFAT, ABCD4, P2RX4, CYB5D1, SLC1A2, ADGRV1, KTI12, SERHL2, IRAG1, SYNJ2BP, VGLL4, SHANK2, TEX261, SDK1, MAPKAP1, SIN3A, BDNF, ATXN2, FAS, SMN1, ZGRF1, CD48, RAET1G, GPR84, MEF2C, DTNBP1, MNT, ABHD16A, RBM5, STARD4, TMPO, PDE11A, KLF6, SGCD, JPH2, NFIA, NRG2, RXYLT1, SLC22A5, FAM53C, EPN3, INO80, RPS6KB2, ATE1, ZNF483, NFU1, LYVE1, CIMIP5, XKR6, PSMC3IP, SACK1A, CCM2, HYPK, LRFN2, TRPM5, RAD51, MYH13, UHRF2, RORA, CNIH3, SYNPO, TET2, MINDY2, PKNOX2, RBM18, TANC2, SLC16A7, ASMTL, NPPA, MYLK, HOXB2, ANO6, GCOM1, WDR82, MYO1E, EPB41L4A, OXCT1, SRD5A3, WT1, FSD2, SGSM2, RBM15, ARB2A, ST18, MYNN, CPVL, HEATR4, MAGI2, ZNF521, UFD1, CD274, DNAJC25, ZSCAN18, PBX4, SRPX, ITPR1, SLC25A53, LATS1, CACNA1H, MYH2, TANGO2, SREBF2, CLSTN2, PHRF1, CCDC74B, RHOU, OR52D1, PFN2, TRAM2, FAM111A, SORD, ADAM9, GOSR2, CACNA2D1, TSPAN9, C10orf71, FREM2, OAS2, FHIP1A, SERINC4, VWA1, FGF13, ASIC2, UPK3B, NUP50, DSG1, ST8SIA6, FAM241A, PDE4DIP, VPS53, FAM20C, PHLPP2, ABCA1, ZNF107, TUBA1C, ZNF497, AFAP1, CBY3, INCA1, DEDD2, GNG5, CHIT1, GGCT, TTC23, FER1L5, MMP2, ZBTB47, ZNF513, SSBP1, KCTD14, TMEM116, FAM149B1, EYA1, KATNIP, SH2D5, CHLSN, ADARB2, RGPD4, PAX5, APOBEC3G, FAM177B, DR1, ZNF385A, LRP11, FCGR3A, LIX1L, PAK6, DLEU7, SLC16A1, CRISPLD2, DYNLL2, MTHFD1L, CYSTM1, HSPBP1, ALDH9A1, SCARF1, MSTO1, RUNX1, CPA3, VASH1, ZACN, ITGA5, WASF2, PRKAB1, ACOT6, TRHDE, OR4F3, H2BC18, SKAP1, SLC41A3, CMIP, IFNG, ZNF80, MYH1, CTC1, ACTA2, VPS26C, CFAP418, TGM4, MTRFR, BCL2L1, RPH3AL, SRSF5, UGT1A10, PLEKHM3, RBM34, CSNK1A1, USP27X, ADAMDEC1, ZNF821, STX17, MRPL44, CDKN2A, THAP9, LHX1, CHKB, DRC11, ARHGEF35, PHF20, ANK1, POLM, KAT6B, CKAP4, TLR8, LRRK2, PORCN, PTPRD, ADGRD1, MOV10, AP1AR, ADRM1, UBE2V1, ETNK2, MED27, SH3BP4, CHRM3, ACTR6, FGF11, JPT1, DCTN1, HOXD1, PANK1, MAPKBP1, KCTD21, RPTOR, ATG10, PCSK6, PRKCZ, EYA2, SYN3, FAM228A, PCED1B, KRT7, ASCC3, HOATZ, GPHN, PAK1, IRAG2, CYP26C1, GTF2H2C, STPG2, KIZ, OR51I1, NUTM2E, TMEM117, LEFTY2, ETV7, CD27, C16orf82, PRKAG2, CBFA2T3, GOPC, PREP, ERMAP, DLG2, CNOT10, SEMA6D, HTR3A, POT1, TMEM132D, CHI3L1, LY6E, INTS9, OR51I2, TUBA4A, PPFIA2, SLC30A4, INO80D, PTGR1, ADAM7, PSMA5, SNCAIP, PCF11, GABRA6, STEAP1B, CHST2, CCDC71L, GREM2, LGALSL, MC1R, ZNF213, CCDC85A, LOXL1, NUP214, RNF157, SDCBP2, ARHGEF9, FAM174B, SUGCT, MIS18A, NCAM1, AIDA, BMP7, OR51B6, LRP2BP, DUS4L, ZNRD2, NARF, RNASE12, TMEM254, MRRF, L3MBTL2, CYP2U1, RHBDD3, FGL1, FAM193A, ATXN1L, ARHGAP44, DYRK3, ITGAE, ANKFY1, CCL5, BAZ1A, PDE10A, PRKACB, TMED4, SH3BP5, TBC1D24, PHKA1, INTS3, PINX1, FILIP1L, SUPT4H1, GJA5, KCNJ14, ADCY6, RNF175, UVSSA, POU2AF1, NDUFC2-KCTD14, SERPINA9, ZNF346, SPNS1, ALDH8A1, TSNAX, PFDN1, RAP2C, CREB1, STX18, CLIP4, XIAP, CASP1, IGFBP7, UBL7, MDM2, TXNDC12, KIRREL3, OR51M1, COX17, GDNF, ST7, DISC1, KIAA1191, TRAF3IP2, FAM221B, THBS3, ITGA9, CCPG1, NCKAP5, RAB30, NEK11, ATOSA, ARHGAP23, SOX21, SEC62, GSK3B, ART4, TTN, GTSF1, CBY1, SPRED3, RBM47, PLK1, UGT1A7, ME3, HHIP, MAPK6, COG5, BTG1, RAB27B, MTO1, ARHGEF7, PHKA2, CRYM, PER3, MVP, ADM, ERICH1, EIF4ENIF1, ERO1A, CLSPN, OR2A7, LRPAP1, CARD16, GLIS3, IFT140, NUDT5, NRBP2, IL6ST, TMEM209, EEF1A1, TRIM36, HLX, SYAP1, CACNB2, SLC28A3, GOT2, RCAN3, KLHL27, SPINDOC, VSTM2B, ANKRD37, AK2, NUP37, PTHLH, CABIN1, MSI2, NTRK3, XKR5, PKIA, ADAD2, CCT4, TBC1D14, HOXA4, MIF, SPECC1, MAN2C1, SATB2, AQP2, SNX10, NANOS3, SERF1A, COCH, SSH2, H2AZ2, WARS2, PCDH10, CSNK1E, RALY, NEXN, GSN, RAD50, LRRC37A3, IL32, OR6C70, ATL3, MYH4, ITFG1, PRSS8, CEP250, KIF26B, TMEM170A, JUP, IL15RA, CPT1B, H2AZ1, MYO18B, GCM2, ARHGEF4, EXOC7, MAPK8IP1, CLEC2D, RAET1E, BROX, KCND3, ARHGAP26, YWHAZ, GPC5, JAK1, CDK2AP1, DOCK4, THSD7A, STAR, DMTF1, NHS, APTX, SLC6A12, PPP1R16A, DMXL2, SNX29, ZCCHC18, MMP25, SLCO2B1, ATP6V0E2, DNTT, PRDM15, TAGLN, TAS2R60, SH3RF1, UGT1A9, LPIN2, PRKD1, FMR1, ARHGEF19, ATF2, MARCKSL1, A1BG, ADH1A, TMX2, PLEKHA7, MACC1, DSCAM, UXT, TTC14, FAR1, KCTD13, CFAP44, CHMP3, LRRC58, RAB11FIP2, KCNK12, PRRT3, PRKRA, ORC2, TENM4, PEBP4, ZNF133, CXCL9, NCOR2, OAS3, GLYCTK, MKLN1, PARG, CHST9, MMP16, HSD17B10, RAP1A, AGBL1, TSHZ2, CTNNA2, INTS11, PXT1, TAS2R41, CHKA, PELP1, SYT13, DET1, SLC6A13, DENND10, GRPEL2, PPM1F, BABAM2, CAMTA1, TDRD6, UBE2Z, KLC1, SOX7, MIA3, NNT, DLX6, CRLF3, CD58, NKTR, OR51B5, LYN, KIF13B, PYGL, IFITM3, ZDHHC20, PPP1R2, IKBKB, ACTG1, BACH1, CPAP, TCF7L2, CTDSPL2, WARS1, USP17L4, DPP6, VEGFC, MYRF, ENTPD4, SBF2, HSD17B3, APOL3, LRIG1, NEK6, EXTL3, MCTP1, OCA2, SVIP, IQCJ-SCHIP1, CSRP2, OXA1L, PXN, HLA-F, NCKIPSD, PKN2, GLYATL1, PTCH1, SLC25A27, SLC30A10, PHF14, AK8, CDK5RAP3, ATG12, HECA, HLF, TSN, MAP3K14, CP, PPP2R2A, SYT15, MBNL1, HAUS2, PRKAB2, TYW5, CMSS1, BLOC1S2, CCDC59, CCDC13, SNAP25, WWC3, TMPRSS5, PITRM1, RRP12, CYBA, ANO3, JDP2, TRPS1, PHF21A, DSG4, APBB2, RSF1, ZMIZ1, ARHGAP15, KIAA1614, IL2RA, STIM1, SNX6, GLTP, TMEM44, EBF1, CSMD2, FOXP1, RB1, PRKCQ, PIEZO1, MCM3AP, LRATD2, RNF103-CHMP3, OR4F16, SHISA6, SUN2, PA2G4, TEX9, ADCY8, LYPD1, GMDS, BLNK, STK4, METTL4, ITSN2, CDK14, LARGE1, BACE2, FKBP1A, GPAT4, DENND4C, ZEB2, HSPB8, ARID4A, NLRC3, TM4SF19, ZFAND1, HHATL, COBLL1, ST6GAL2, NIPA1, KDM5C, UBTF, HTR2A, RNF32, U2SURP, RIPK2, PGAM2, SYNDIG1, RSRC2, SVIL, TMA7, ANAPC10, GLS, ADGRL1, KIF21B, HCCS, LMO3, SDK2, LSAMP, UNC5B, SBSPON, USP30, ANKRD44, DLGAP1, MCPH1, RTN4RL1, OPLAH, XAF1, SNX17, RNF144A, NELL1, MRPS30, SCG3, MYO18A, SERPINA11, LMTK1, IQGAP2, EFCAB13, GK, SMIM15, SRP54, TCL1A, SNF8, TSPAN5, SLC8A1, SAT1, TJP1, IWS1, SGO1, TCF21, G3BP1, USP17L3, RNF130, RMI2, SMIM2, FADD, PEX1, ZNF652, DYNLT2B, ZBTB20, ARHGEF5, PPP1R21, FMC1-LUC7L2, POLD4, CCN5, LTBP2, GTF2H2C_2, FOXJ1, DCPS, CCDC33, TBC1D3H, ZNF862, OAS1, CFAP58, SPPL2A, VAMP7, AGAP9, HMGCS1, ZNF573, G6PC3, LCMT1, CFAP157, DNAJC27, SEMA6A, GNAS, MOSMO, QTGAL, TMEM109, MDGA1, SNAI3, KSR2, SLC12A2, LRRC75A, PCGF3, CRHR1, PLEKHM1, NDUFAF5, TMED7, MAL2, RETREG1, WWOX, VPS9D1, ACTC1, ANKFN1, AAMDC, IL26, SYT9, RNF103, SLC15A4, TVP23C-CDRT4, CCDC85C, ZC3H12A, MSI1, FOXG1, CMYA5, TMC7, HECTD4, MTHFD1, WDR20, FIP1L1, SMIM12, GRM4, EPHA1, USP3, MED11, TMEM184C, DLX2, WWP1, ADAM28, USP17L8, PLCXD2, VPS13C, ATP6V1B2, UBE2Q1, SLC25A26, PRELID3B, ZNF582, RNASEH2B, CALHM6, ZDHHC4, POU5F1B, SKOR1, TRMT2B, SAPCD2, ABHD2, DIS3L2, ARNT2, NNMT, HSF2BP, TOM1, AVL9, RUMY1, FGGY, IGLL1, GRIK1, SLCO5A1, HTR2B, OSTM1, CLDN10, LYPLAL1, AQP4, IDH1, CTAGE4, RNASE11, TCTN2, SGCA, IQSEC3, BRD7, LRP8, ERAP1, MORC3, MATN1, GRK3, CFAP69, CYTH2, FAF1, EMC3, BMP8A, THBS4, CDKN2B, GAS7, MXD1, CCDC60, GNB4, TANGO6, FBP2, RPL26, SLC25A43, FAM222A, DMAC2L, NAALADL2, TTLL7, RCHY1, UBE2I, CDRT15L2, SLC35G2, CLDN25, ATP5F1E, EXOSC10, OSGEP, C10orf95, NT5DC1, UTY, ADPGK, MLX, METTL25, STX8, TNR, CWC22, HOXA3, SIL1, CLCN6, POPDC1, METTL23, ATP5MC1, RAB18, FOXK2, EIF4E, TACC1, TNPO1, SERF2, ARL6IP6, ZMYND8, CRNN, USP17L1, OR4F29, SPON2, SIPA1L1, PDPR, DYNLRB2, N4BP2L2, DCAF8, PIGB, MYO1G, CPB1, SPMIP3, PDE4D, CASP12, TMEM61, CACNA2D3, ATP6V1C1, GATAD1, PRRC2B, PDZD2, POFUT2, CCNG1, FN1, RNF34, MSLN, PTPRG, MMP20, ECD, XPA, NR2F2, MTERF4, GRID2, UBE2R2, NR2C2, PSMD1, BOLA3, GALNT2, RHOBTB2, ASH1L, SEC61A2, ANKRD40, DPH5, INSL6, DGAT2, CERKL, PRKCA, MEIS1, CDH13, CPA5, PAQR5, SH3BP1, FANK1, BAZ2B, SPTBN1, ACAP2, AK5, EDRF1, NECTIN1, ECT2L, SLC35F3, CTDSP2, DLG5, TIPE3, FGF1, ZNF205, HELLS, CTTNBP2, SH3TC2, CELF2, FSIP2, SYNJ2BP-COX16, CEP15, WIPF1, DHRS13, ZNF488, QSOX1, SV2C, TMEM165, MAPRE2, GALNT9, ZC3HC1, LRRC9, SRGAP2, LSM1, ADSS2, TMED7-TICAM2, BBOX1, ICMT, DLC1, LPP, CDRT4, D2HGDH, UFSP2, SERPINE1, SAP30BP, NFATC3, ASAH1, PSMD6, PRC1, NCALD, RNF43, VIRMA, CYP3A5, ENTPD1, ADCY2, LDB1, SMARCAD1, LASP1, RCL1, NEU4, HMMR, FLNB, TAB3, BUD23, UGT1A6, PRDM4, TTLL5, SMG1, GPR107, PEDS1-UBE2V1, VNN2, PTPRB, SRCIN1, UBXN7, AQP5, ADGRL2, XRRA1, MYH8, LRRC52, DOK6, DNAJC9, TMC5, CFAP100, SLC25A18, LHX2, SELL, OR6C2, POU2F2, TENM2, C22orf39, NAXD, TMEM243, FIGNL2, HAND2, TNKS2, PPP1R36, CCNT2, TICAM2, ZNF785, NRG1, PAGR1, OLFML1, RBMX, WASL, SDAD1, SERF1B, LNX1, SENP1, ZBTB16, ITGA6, HAS2, EPS15, SCIN, OR2A1, CCDC18, P2RX7, EYS, CELF3, MCRIP2, NPSR1, CFAP52, POPDC3, RSRC1, REL, FNDC1

Column: srep19705-s4.xls-M_IFN-γ_LPS__vs_M_--Unnamed_12
Caption: Supplementary Table S4
Genes (503): SERP2, MAP4K2, ABCC4, M1AP, PRKACB, HMX2, CARMIL1, AQP3, RC3H1, TPD52L1, IL15RA, ARHGAP33, MDFIC, ALDH3A2, INSIG2, HMGN1, HIVEP2, TRIB2, H1-5, DYRK1B, HES4, CRABP2, MFAP4, DMKN, TUBB2A, YTHDF2, SMIM10, OLFML2B, SPATA31A1, NDUFB8, RGS9, ASMTL, TXLNB, PFKFB3, SLC39A11, NINJ1, APOBEC3C, ZNF165, ARF5, TRAM1L1, TMEM147, ETV3L, CD40, MAS1, HK1, NSL1, RTN4R, H2AC19, GCLC, TOGARAM2, CECR2, NUDT10, SAMD11, CD1D, NFIL3, SEMG1, KRABD5, TYROBP, ZNG1A, CYLC2, FRMD1, LIMK2, BRINP2, RCBTB2, CYB5R3, SH2D2A, CYRIA, TNFRSF25, SEMA4D, OR2J3, NUTM2D, H2BC18, CYSLTR2, SORBS1, USP48, RSAD2, LGALS14, AFDN, THEMIS2, CHST10, ZBTB5, TEX38, OR2B6, CCL2, F3, MOB3C, TATDN3, HOXA2, FMR1, PEX19, COX6B1, CLIC6, ELOVL5, D2HGDH, PLTP, GAL3ST2, P2RX6, KCNJ10, DUSP23, HIC2, TACR2, KAT6B, ATP5MGL, BATF3, TNFAIP3, SEZ6L, EDN1, CNIH3, GADD45G, NUDT11, MIPEP, IER3, RNF112, ARID4B, CCL1, VCX2, IL1A, CDSN, CLC, ISG15, IL1B, SORCS3, CCDC93, NAXE, ARHGEF9, NEK8, SLC25A18, TCP1, RNF182, IL17RA, HAUS7, CD1C, FAM204A, ERG, MYO18A, CARS2, FOXO4, MTRES1, ARHGAP29, CEP68, PLEKHN1, ABCF1, BIRC7, OR2B3, OGN, EHBP1, PTPN20, FERMT2, MASTL, NUDT22, GDF7, SH2D5, APBB1IP, DDHD1, ATP1B4, PPP1R21, PKD2L1, C1orf159, FAM135A, VEGFB, SSBP3, SLC5A3, SEC23B, SLC19A1, SPANXN1, DHRS3, TEX26, NBPF1, PTGES, DGCR2, SPATA45, VPS13D, CHML, CD93, COL13A1, DSCAM, ADGRG6, BCAN, STIP1, TGFBR1, H2AC17, ETV2, AKT3, KCNS1, CCHCR1, KCNJ9, FFAR2, NET1, LGALS16, ARID5B, RGS18, A4GALT, BCL2L11, PRDM2, SNX10, ZNF438, ANKRD16, WDR35, HS3ST3B1, AKR1C3, PLA2G2D, NBPF4, EPB41, PPP1R14B, MCM3AP, SERPINB9, PRDM1, SLC25A28, OTOF, WIPF3, TRIM14, APOBEC3H, TP53TG5, LAPTM4A, MRPL39, AIMP2, MARCKS, PREX1, PGBD1, TFEC, TACSTD2, NMB, GLIPR2, FERD3L, ZNF33A, CD55, MKNK1, H2BC21, DEGS1, TAF12, ATPAF1, NKAPL, ZSCAN31, OCM, MAFK, KPLCE, PLP1, GRM8, YME1L1, METTL25B, ATAT1, GNE, IFNAR2, TMEM191B, PDGFB, CNNM1, ETV3, UBE2V1, CAV1, NBPF10, COL18A1, ZNF275, GMNN, MORC2, PTGR1, SLC5A7, MYOCD, BRWD1, PRSS16, USP16, H4C15, TMEM14B, MS4A1, EPHX1, PADI6, ACAT2, TAFA3, SV2A, SERPINB1, RTCB, SAMSN1, RAP1GAP, CENPA, COL19A1, SPIN4, PRSS3, RHOXF2B, SCRN1, ABCD3, BCL11A, RBM34, TNFRSF4, FKBP2, RSU1, IER5L, PINK1, CCZ1, H2AC11, SPANXB1, RET, ABI1, LRRC38, IVNS1ABP, GRID1, ZFAND3, PIGT, ZSWIM3, RANBP1, SOD2, PROX1, HDDC2, TMOD1, ACSM6, ACTR2, CCL7, MAPKAP1, SYNGR1, IGSF8, DNAJB6, RAB6D, SEC61B, TMEM184A, SPSB1, LIX1L, PNLDC1, UCHL5, FOXE3, COL6A1, BEX3, DIDO1, UNC93A, MAP3K8, APOBEC3F, PLB1, RFX3, NFAM1, SMCP, RER1, CCL11, STX12, ZNF335, ASPHD2, MXD1, ALDH8A1, RPS16, TBC1D22B, CTSA, CRYBA1, C9orf85, HOXA9, C22orf42, PDPN, PRKAB2, CMPK2, LDOC1, FCGR1A, STK4, DLEU7, OLFM1, LRP8, HPS4, SYK, MDC1, AHDC1, PAXBP1, WNT8B, PIERCE1, MTRF1L, ACOT11, VARS2, ZKSCAN8, DDR1, LACC1, AHCTF1, ACBD5, ANOS1, MEN1, GCNT2, FAM20C, SLC1A4, SLC9A2, PDLIM4, EPN2, MYPN, CDA, SBSN, RNF217, UCN3, ATP5PF, RO60, CNST, COL6A3, LAMP2, HCST, ANKRD1, ZNF267, H2BC17, IGSF9, SEZ6, THSD1, RAB42, NCR2, LBR, RPS6KA4, CIB4, FAM209B, SLC22A5, CSF2, H6PD, PBOV1, MORN1, WTAP, TSPO2, TNFRSF19, PRKCZ, PLCH2, PRL, SDC4, SLAMF9, PAPPA, RNF115, THBD, H2AC20, TLCD1, GLIS3, SLC20A1, TREM2, PLA2G2C, TRAF3IP2, GREB1, MMP9, WDR43, ESS2, APOBEC3G, MGST3, KLLN, CCIN, CCL8, MAPK7, ZSCAN16, NONO, MYT1L, DTNB, TAF1, SMYD3, PPP2R5A, PADI2, COMT, MBOAT2, LRIG2, PIPOX, CDS2, ZNF618, MX1, GPM6B, IRF4, USP18, TSPAN15, CHIC1, HOXA7, CASQ1, CDC42EP3, MX2, USP42, TGFB1I1, ITGA10, MECR, WFDC12, CTNNBL1, CR1, GNL1, HOXA1, TMCO1, COL6A2, MRPS2, B9D1, P4HA2, FOXO3, GET1, FAM120AOS, MAP2K6, SNX12, ANGPTL3, TRIM39, PHACTR1, CERK, PHF2, RHOC, HDHD3, ESPN, ADARB1, IFNGR2, MET, NEUROG3, TMTC4, RGS7, SMOC2, MS4A6E, ID4, OPN3, GPR137, NCAM2, CMTR1, TWIST1, LPAR6, RMDN2, IFI6, TMEM200A, CD1E, RGS3, IL2RA, GCC1, CD58

Column: srep19705-s4.xls-M_IL-4__vs_M_--Unnamed_12
Caption: Supplementary Table S4
Genes (167): ITGB1, KIDINS220, XPR1, TXNRD2, CDSN, KIRREL2, SKA3, MS4A10, IFI6, RHOC, MOB3C, UBE2V1, AHSP, ABI1, OLFM1, PRLHR, EDNRB, F3, ZPR1, ATP13A2, FERMT2, YWHAB, SERPINB9, KATNAL1, MYOCD, PMS2, GNG12, PAQR6, SLC66A3, HTR7, GAS6, PFKFB2, TUBB2A, MS4A5, GYG2, TLR4, LCE3D, BCL11A, INPP4A, ZNF326, FLOT2, CMPK2, SERPINB8, NPR2, GRM8, ZDHHC20, DDR1, SFXN3, INSRR, TGFB1I1, FCER1A, ACADM, TACR2, MORN1, SLAMF9, SLC16A1, RUNX1, UNC13B, TFAP2C, PTPRC, PRDM1, RAB6D, IARS1, MAP2K6, RUFY2, COL6A3, ARMC12, SLC44A3, GCNT7, OGN, SPRR3, CD72, BCOR, SGK1, KCNJ10, GINS1, MGAT4A, SH2D2A, PDZD7, POU2F1, LCE1E, VARS2, COPG2, BGLAP, PDZD8, TMEM191B, TUBA3C, HRCT1, LAMP2, HBS1L, GON4L, CD1E, ARHGAP33, ZNF25, CD2, RTN4R, CAV1, PBOV1, RGS18, RNF217, MAP2K3, SLC9A8, TMEM79, TEX38, FAM135A, FAM76A, NVL, FOXN2, GCNT2, CCDC74A, ERCC5, CDA, PPP1R21, RSAD2, HMSD, MS4A6E, GADD45A, SYT11, CCDC107, PLA2G2D, RPTN, TMPRSS15, ZNF311, NEK2, LAMA4, ALDH8A1, BROX, ADGRG6, TBL1X, HK1, SUPT5H, ETV3, SLC9A2, TRIB2, C22orf42, IQGAP3, CLC, SMG5, NPHS1, SPRR2B, ARHGEF11, LBX1, FARP2, SLC1A4, CHST10, LAMB3, KLHDC8A, SYNJ1, VCX2, MYO18A, PLEKHB2, ACOXL, CR1, MET, RIMS4, P2RX6, TPM2, BCL2L11, CRACDL, PINK1, CCDC7, RNF216, CST7, DYRK1B, VAV2, TRIM27, GCLC

Column: srep19705-s4.xls-M_IL-4__vs_M_IFN-γ_LPS-Unnamed_12
Caption: Supplementary Table S4
Genes (648): MAP3K8, ITPRIP, P2RX6, KCNJ9, COL18A1, SLC5A7, HSPH1, TP53TG5, PDLIM4, ARSL, KLHL22, CAMK1G, GABRD, ACOXL, SERPINB2, PSMG3, RBM34, FMO5, TRIM27, ZNF484, LSS, PADI2, WTAP, MYLK4, RNF223, UBQLN4, ZNG1A, CHIC1, ATG5, MDC1, GON4L, USP18, COL6A2, FAM47A, AQP7, ARL5B, SLC19A1, SPANXN1, ALDH8A1, SRSF10, ZNF438, AFDN, HNRNPH3, JMJD1C, DDHD1, LY6G6C, IFNLR1, MPHOSPH10, MBOAT2, PLS3, CTSA, APOBEC3B, PPDPF, SLC25A24, USP16, SV2A, CCN2, RHOXF2B, DHRS3, HLA-DQA2, HDDC2, RABIF, SLC60A1, TOMM5, OR2B6, TSPAN15, GATA3, HOXA2, RPP21, RGS2, XKR3, JAM2, LBX1, HMGN3, RIMBP3B, SYT11, CDSN, CASQ1, SMYD3, PTPN1, MGAT3, HERC4, MORN1, RNF217, RTEL1, CHIT1, PPP1R14B, ARHGEF2, PREX1, KIFAP3, SMG5, LIX1L, SEMA4G, PSMB9, SPANXB1, AQP3, FOXO1, ERCC5, ARHGEF11, ATP6V1G2, GPATCH4, IRF4, MARCKS, TMEM255A, SLC5A2, SCMH1, VPS13D, TRMT2A, FERD3L, CST7, MGST3, STK4, CLPS, EFNB2, PAX7, MRPL39, BCL11A, ETS2, INPP4A, LTB, GMNN, SLC30A1, GREB1, PTPN20, CCL1, SPATA2, SORBS1, TNFSF15, ZNF165, ABI1, BRWD1, OR2B3, RNF115, SLC39A11, PDZD7, GLIPR2, ATP1A2, NRP1, SMPDL3B, AHSP, CWF19L1, PFKFB3, PLA2G2A, SPSB1, ZSWIM3, OTUD3, WFDC12, ZDHHC8, CD99, CSF1, SELL, TSC22D1, ATP1A4, RET, MXD1, EGFL6, ANOS1, CACNB2, ZNF485, GPA33, DDAH2, FARP2, MECR, PRELP, SEC22B, ZSCAN31, TNN, CD1D, PPP1R21, PKD2L1, DDR1, AMPD2, PLTP, TEX26, TUBA3C, GNL1, NUTM2D, VPREB1, GAL3ST2, KCNK13, TTPAL, ZBTB2, NUDT22, STX12, TRAF3IP2, PNPT1, CARMIL1, NBPF4, DLK1, TNFRSF9, TRIM39, VEGFB, SYN3, GET1, CSAG3, IFNAR2, JUN, ING5, DOC2B, RGS3, KLLN, WIPF3, UBE3A, RPL10A, SGSM1, SEMG1, KIAA1210, PLCH2, WDR73, LRRC27, ERG, TBC1D32, RPS6KA4, PTGR1, KCNJ15, GSTM2, MX1, SLC35B3, DEGS1, HLA-DOB, NUDT10, IGSF8, ACBD5, RERE, PTPRC, PPP1R26, CSNK2B, GRID1, HLA-DRB5, GLUL, INSIG2, HS3ST3B1, KLHL21, CAV1, ANXA8L1, EEF1A2, DNAJC4, SAMD11, ESPNL, TAGLN2, EDN1, GSTM1, HIF1AN, DCPH1, HLA-DRA, APOBEC3F, KIAA0040, APBB1IP, ZNF311, IER3, ZNF483, CD207, CSGALNACT2, LRIG2, GNE, PLA2G2E, ZDHHC20, OR2J3, CCDC93, ELAC2, RAB6D, COL19A1, GKN2, HMX2, CCL7, ARMC12, SERPINB9, TTL, UCHL5, TMEM121B, SCO1, NFYC, ANGPTL3, LIAT1, C22orf42, RPS16, ARGLU1, CMPK2, ACSL6, CHST10, ATP1B4, NCAM2, GCNT2, COL6A3, CD1C, FHIP2A, SPRED2, WNT8B, EPHX1, MAP3K4, ID4, TFEC, PHACTR3, COL13A1, SYCP2, OGFR, FBL, SLC2A12, SPIN3, CLPSL2, CEP170, PROKR1, CD1B, DUSP23, GRHL3, TAP2, EZR, FMR1, MX2, GSTM3, H2AC19, IL2RA, ZKSCAN8, MTRES1, FOXO3, STMN3, HDHD3, ABCF1, APOBEC3H, CYB5R3, FOXN2, NFAM1, ATG4B, FHL3, HSPA13, PDLIM1, SAMSN1, PRKAB2, SERPINB1, FAM209B, BMP10, PRKACB, RBBP9, OR1N1, MRPS6, NADK, NBPF10, AKT3, MGAT4A, SERP2, FAM20C, RGS9, KIAA1671, LDOC1, CCL2, EPS8L3, UCK2, LMNA, NVL, HTR7, TLR4, CRABP2, RECK, DYRK1B, TMEM14B, RGS18, NDUFB8, VARS2, CLC, GPR61, SLC9A8, CCL8, D2HGDH, ARID5B, TGFB1I1, LGALS14, IER5L, NKAPL, ELMO2, BRINP2, SOD2, NR4A3, CEP68, BID, PRL, LHX6, FCGR1A, CDC42EP3, CFAP45, ZSCAN2, VPS54, RAB29, TOMM20, FBXO7, PTPRU, PLEKHN1, APOBEC3G, GSTO1, HLCS, RIMS3, NUDT11, ESPN, GPR137, PRR3, INTS7, THEMIS2, IL15RA, C1orf159, HMGN1, KCNE1, ARSD, SLCO4A1, ADA, NSL1, SPATA45, PCIF1, SOX4, SPOPL, STIP1, ARID4B, PGM5, SLAMF8, HOXA1, GLDC, CSF2, SCRN1, ZSCAN16, TACR2, CD58, NRXN2, HMSD, TANK, TNFRSF25, SLC35E2B, OR10K1, ARHGEF7, POU3F1, PYGB, SLAIN1, ZCCHC12, TATDN3, BCOR, SMOC2, INSRR, CDK18, SCUBE3, POLR1B, HK1, GPANK1, RPS24, PTEN, YME1L1, LATS2, NKX6-2, TACR1, TPD52L1, ZNF335, ISG15, FOXE3, RNF182, TFAP2C, TCF20, ADD2, MYPN, IL13RA1, RFLNB, PRDM1, ARHGAP25, NAGK, GLIS3, CYLC2, S100A12, AHCTF1, SLC35F5, RC3H1, EDN3, ETV3L, ACAT2, MEN1, METTL18, BLOC1S2, PAPPA, MSH5, SLAMF9, HES6, EPB41, GAS6, TIA1, GKN1, PRODH, MYSM1, FBH1, PADI6, SSBP3, NIPAL3, TNFAIP3, CNST, DSCAM, IL1B, RTCB, PTGS1, HOXA9, S100A9, H2BC17, FAM76A, TRAM1L1, KRABD5, IQGAP3, HIC2, ENO4, HOXA7, TAGAP, GPR183, PRLHR, NAXE, PPP1R12B, H2BC21, AKAP14, TAP1, MTRF1L, H2AC17, LTBP1, SEMA4F, S100A8, CD1E, FIGLA, PDGFB, GCFC2, MPIG6B, CDK11A, SERPINB8, RIT1, KATNAL1, PRKCZ, ANKRD35, GSTO2, IFI6, SLC16A10, HS1BP3, XKR8, RUFY2, ANTXR1, IL1A, ZSCAN26, POU2F1, FAM124A, RLIM, EHBP1, LGALS16, TBL1X, NOX1, RFX3, AIF1, ZNF618, OR10K2, SEMA4D, NINJ1, RCAN3, TRMT2B, MAS1, SNX19, NFX1, GNA13, BATF3, PAQR6, ATP13A2, EDNRB, SWT1, SPIN2B, KIDINS220, PHACTR1, CYRIA, CASS4, PEX19, RANBP1, BCAN, CYSLTR2, ZSCAN9, TBR1, CCL13, OR1L8, SYNGR1, TMCO1, TRPT1, SPRR3, ACSS1, CRYBA4, BDP1, UBE2V1, EYA4, NEUROG3, RO60, BAMBI, CELF2, SULT1C2, RSAD2, RABGAP1L, SMCP, CENPL, KDM4C, IGSF9, PELI1, HIVEP2, CTNNBL1, AHDC1, TBX19, NOL6, LPA, DLEU7, WFDC2, BACH1, ARHGAP29, HK2, ASMTL, FAM135A, SH2D2A, SLC16A1, DTNB, GADD45G, TCP1, COMT, ACKR1, GDF7, DGCR2, MCUR1, MR1, GADD45A, TMEM52, LST1, SMOX, ENTPD6, DIDO1, M1AP, CYP4Z1, MED15, BRINP3, ACTR2, TXNIP, CD2, ATP6V1B1, MICB, FERMT2, ATP5PF, ITGA10, DNAJB6, DZANK1, PTGES, MET, MRPL24, NCR3, ZNF326, PIGM, ANKRD34A, IL17RA, MBNL2, PLA2G5, FKBP2, SARDH
